Paper: PMC7371703
Gene lists read by software from the paper's tables and supplementary files (Rummagene). Names were converted to human gene symbols, whatever the organism studied; row order is not kept.

Column: 41467_2020_17386_MOESM4_ESM.xlsx-Supplementary_Data_1_variant_ca-Supplementary_Data_1_Variant_calls
Caption: Among the 2**1**  Supplementary Data 1
Genes (455): A2M ABCA8 ACTC1 ACTL10 ACVR1B ACVR2A ADAM28 ADAM32 ADAMDEC1 ADAMTSL1 ADAMTSL4 ADRB1 AGBL4 AGGF1 AGRN AGTR2 AHCY AHI1 AIM2 AKAP7 AKAP9 AKT1 ALK AMER1 ANKRD46 AP1S1 APAF1 APC AR ARF6 ARHGEF10 ARID1A ARID1B ARID2 ARID3A ASIP ASPM ASTE1 ASXL1 ATG2A ATG9B ATL3 ATM ATOSA ATP2A1 ATR ATXN1 AXIN1 AXIN2 B2M BAX BCL10 BCL2L1 BCL9 BCL9L BCLAF1 BCOR BICRA BIRC6 BMPR1A BMPR2 BPIFB4 BRAF C10orf88 C1QTNF9B C6orf89 CACNG3 CAMTA2 CASP2 CASP3 CASP5 CASP8 CCDC13 CCDC15 CCDC181 CCDC28A CCDC40 CCDC73 CCN6 CCND2 CCSER2 CD274 CD3G CD58 CDC27 CDH1 CDK12 CDK8 CDKN1B CDKN2A CHD4 CHKA CLASP2 CNOT2 CPSF1 CSNK2A1 CTCF CTNNB1 CTNND1 CUX1 CWC22 CYP51A1 DAPK1 DCAF4L1 DCC DCHS1 DCPH1 DENND2A DHX57 DIAPH1 DISP3 DNAJC18 DNMT1 DPAGT1 DPYD DUSP16 DYNC1H1 EIF3J ELAPOR2 ELF3 ELMO1 ELOA ENAM EP300 EP400 EPCAM ERBB2 ERBB3 ERBIN ERC1 ERCC3 ERMP1 ESR1 FAM110B FAM171B FAM217B FAM9A FAN1 FANCM FAS FAT1 FBLN2 FBXW7 FETUB FGFR1 FHIT FLRT1 FLRT3 FPR2 FYB2 GAD2 GDF5 GGPS1 GIGYF1 GMDS GNAS GPC5 GRB7 GREM1 GTF3C3 HCN1 HDGF HELZ2 HGF HLA-B HMMR HNF1A HNF4A HNRNPL HOMEZ HOXB3 HSD3B1 HTR7 IDH1 IDH2 IDO1 IGF2 IGF2R INO80E INS INS-IGF2 INSM2 IRS1 ISM1 ITPRIPL2 IWS1 JMJD1C KBTBD11 KCNJ2 KDM6A KIF1A KIF27 KIT KLF5 KLHL11 KLHL5 KMT2B KMT2C KMT2D KRAS LAMP5 LARP1 LARP7 LIMCH1 LIMK2 LMO7 LOXL3 LRP1B LRRN3 LRTM3 MACROD2 MAML2 MAP2K1 MAP2K3 MAP2K4 MAP2K7 MAP3K21 MAPRE3 MAST2 MBD2 MBD4 ME2 MED13L MET MIEN1 MLH1 MLH3 MLLT3 MSH2 MSH6 MTUS2 MUC4 MUTYH MXRA5 MYC MYH11 MYH9 MYL1 MYO16 N4BP2L1 NAALAD2 NBEA NCAPD3 NCF4 NCOA6 NDUFAF6 NFE2L3 NFRKB NIPA2 NIPBL NKTR NLGN4X NOAZFP NOG NOL4 NOL4L NPY4R NRAS NRG1 NRIP1 NSD2 NSD3 NTHL1 NUDT7 OGN OR4M1 OR4M2 OR4N2 OR4N4 OSBPL6 P4HB PAK5 PAPSS2 PAX3 PAX5 PBRM1 PCBP1 PCDH10 PCDHA3 PCDHB6 PCDHGA7 PCDHGA9 PCDHGB1 PCDHGC3 PDCD1LG2 PDE10A PDE4D PHF20L1 PHF21A PHF3 PIBF1 PIK3CA PIK3R1 PLXNA3 PMS2 POLD1 POLE POU2AF2 POU2AF3 PPP2R1A PRDM2 PRELID3B PREPL PRG4 PRKCI PRKG1 PRKN PRMT9 PRPF40A PRR12 PRSS1 PSME4 PTEN PTP4A1 PURA QKI QSER1 RABGAP1 RAD17 RAD50 RAPH1 RB1 RBFOX1 RBM10 RBM27 RBMX RECQL5 REEP5 RGMB RGS12 RIF1 RIPK2 RMI1 RNF43 ROBO2 RPL22 RYR1 S1PR4 SACS SAFB2 SALL4 SCAF1 SCG5 SCN5A SEC63 SETD1B SETD2 SHOC1 SIN3A SLC12A5 SLC3A2 SLC71A1 SLC7A1 SLC7A11 SLC7A8 SLCO6A1 SLITRK2 SMAD2 SMAD3 SMAD4 SMAD6 SMARCA4 SMARCAD1 SMARCC2 SMG1 SNAI1 SNAPC5 SNX25 SOS1 SOX11 SOX9 SP140 SPZ1 SRCAP SRFBP1 STK11 SYNE1 SYT3 TACC1 TAF1B TAF1L TAF3 TARBP1 TBC1D5 TBX3 TCF7 TCF7L2 TCHH TEAD2 TENT5C TET1 TET2 TET3 TEX14 TGFBR1 TGFBR2 TGIF1 TH THOC1 TLE2 TMPO TNFRSF19 TNRC6B TNRC6C TOE1 TP53 TPR TRIP4 TSHZ2 TTLL10 TYRO3 TYW1 UNC79 UPF3A URI1 USP27X USP34 USP35 USP9X UTP20 VEGFA VEGFB VEZT WBP1 WDTC1 WNT5B WT1 WWOX XPC XPO6 XYLB YWHAE ZBTB7A ZC3H18 ZDHHC17 ZFAT ZFHX3 ZFHX4 ZFP3 ZFP36L2 ZFP37 ZHX2 ZNF18 ZNF2 ZNF217 ZNF365 ZNF43 ZNF493 ZNF521 ZNF596 ZNF678 ZNF681 ZNF99 ZNRF3 ZSWIM8

Column: 41467_2020_17386_MOESM8_ESM.xlsx-sex-Supplementary_Data_5_Distribution_of_somatic_mutated_genes_and_pathways_by_sex_adjusted_for_MSI_status_and_mutation_burden; 41467_2020_17386_MOESM7_ESM.xlsx-Sheet1-Supplementary_Data_4_Distribution_of_somatic_mutated_genes_and_pathways_by_tumor_stage_adjusted_for_MSI_status_and_mutation_burden
Caption: left-sided tumors for several genes (Table 2 and Supplementary Data 3), including the KRAS, TP**5**  Supplementary Data 5
Genes (192): ABCA8 ACVR1B ACVR2A AKT1 ALK AMER1 ARID1A ARID1B ARID2 ARID3A ASXL1 ATG2A ATM ATXN1 AXIN1 AXIN2 B2M BCL9 BCL9L BCLAF1 BCOR BIRC6 BMPR1A BMPR2 CACNG3 CASP8 CCDC13 CCDC40 CD274 CD58 CDC27 CDH1 CDK12 CDKN1B CDKN2A CHD4 CSNK2A1 CTCF CTNND1 CUX1 DAPK1 DCAF4L1 DCC DCHS1 DCPH1 DISP3 DNMT1 DPYD DUSP16 DYNC1H1 ELF3 ELMO1 ENAM EP300 EP400 EPCAM ERBB2 ERBB3 ERBIN ERCC3 ESR1 FAM171B FAN1 FAT1 FBLN2 FBXW7 FETUB FGFR1 GDF5 GNAS GPC5 GREM1 HCN1 HGF IDH1 IDH2 IGF2 IWS1 KDM6A KIF1A KLF5 KLHL11 KLHL5 KMT2B KMT2C KMT2D LIMCH1 LMO7 LRRN3 MAML2 MAP2K1 MAP2K4 MAP2K7 MAP3K21 MAST2 MLH1 MLH3 MLLT3 MRC1 MSH2 MSH6 MTUS2 MUC4 MUTYH MXRA5 MYC MYH9 N4BP2L1 NCAPD3 NCF4 NFE2L3 NLGN4X NRG1 NSD2 NSD3 NTHL1 OSBPL6 PAX3 PAX5 PBRM1 PCBP1 PCDH10 PCDHA3 PCDHGA7 PCDHGA9 PCDHGB1 PDCD1LG2 PMS2 POLD1 POLE POU2AF3 PPP2R1A PRKCI RB1 RBM10 RECQL5 RGMB RGPD5 RGS12 RYR1 S1PR4 SALL4 SCG5 SCN5A SETD2 SIN3A SLC12A5 SMAD2 SMAD3 SMAD4 SMARCA4 SMG1 SOS1 SOX9 SPZ1 STK11 SYNE1 SYT3 TAF1L TAF3 TBX3 TCF7 TCF7L2 TCHH TET1 TET2 TET3 TEX14 TGFBR1 TGFBR2 TGIF1 TNRC6B TPR TRIP4 TSHZ2 TYRO3 URI1 USP9X UTP20 XPC XPO6 ZBTB7A ZFHX3 ZFP36L2 ZHX2 ZNF217 ZNF493 ZNF521 ZNF678 ZNF681 ZNF99 ZNRF3

Column: 41467_2020_17386_MOESM8_ESM.xlsx-Sheet1-BRAF_codon_V600
Caption: left-sided tumors for several genes (Table 2 and Supplementary Data 3), including the KRAS, TP**5**  Supplementary Data 5
Genes (191): ABCA8 ACVR1B ACVR2A AKT1 ALK AMER1 ARID1A ARID1B ARID2 ARID3A ASXL1 ATG2A ATM ATXN1 AXIN1 AXIN2 B2M BCL9 BCL9L BCLAF1 BCOR BIRC6 BMPR1A BMPR2 CACNG3 CASP8 CCDC13 CCDC40 CD274 CD58 CDC27 CDH1 CDK12 CDKN1B CDKN2A CHD4 CSNK2A1 CTCF CTNND1 CUX1 DAPK1 DCAF4L1 DCC DCHS1 DCPH1 DISP3 DNMT1 DPYD DUSP16 DYNC1H1 ELF3 ELMO1 ENAM EP300 EP400 EPCAM ERBB2 ERBB3 ERBIN ERCC3 ESR1 FAM171B FAN1 FAT1 FBLN2 FBXW7 FETUB FGFR1 GDF5 GNAS GPC5 GREM1 HCN1 HGF IDH1 IDH2 IGF2 IWS1 KDM6A KIF1A KLF5 KLHL11 KLHL5 KMT2B KMT2C KMT2D LIMCH1 LMO7 LRRN3 MAML2 MAP2K1 MAP2K4 MAP2K7 MAP3K21 MAST2 MLH1 MLH3 MLLT3 MSH2 MSH6 MTUS2 MUC4 MUTYH MXRA5 MYC MYH9 N4BP2L1 NCAPD3 NCF4 NFE2L3 NLGN4X NRG1 NSD2 NSD3 NTHL1 OSBPL6 PAX3 PAX5 PBRM1 PCBP1 PCDH10 PCDHA3 PCDHGA7 PCDHGA9 PCDHGB1 PDCD1LG2 PMS2 POLD1 POLE POU2AF3 PPP2R1A PRKCI RB1 RBM10 RECQL5 RGMB RGPD5 RGS12 RYR1 S1PR4 SALL4 SCG5 SCN5A SETD2 SIN3A SLC12A5 SMAD2 SMAD3 SMAD4 SMARCA4 SMG1 SOS1 SOX9 SPZ1 STK11 SYNE1 SYT3 TAF1L TAF3 TBX3 TCF7 TCF7L2 TCHH TET1 TET2 TET3 TEX14 TGFBR1 TGFBR2 TGIF1 TNRC6B TPR TRIP4 TSHZ2 TYRO3 URI1 USP9X UTP20 XPC XPO6 ZBTB7A ZFHX3 ZFP36L2 ZHX2 ZNF217 ZNF493 ZNF521 ZNF678 ZNF681 ZNF99 ZNRF3

Column: 41467_2020_17386_MOESM6_ESM.xlsx-Sheet1-Supplementary_Data_3_Distribution_of_somatic_mutated_genes_and_pathways_by_tumor_site_adjusted_for_MSI_status_and_mutation_burden
Caption: status among right-sided versus left-sided tumors for several genes (Table 2 and Supplementary Data **3**)  Supplementary Data 3
Genes (179): ABCA8 ACVR1B ACVR2A AKT1 ALK ARID1A ARID1B ARID2 ARID3A ASXL1 ATG2A ATM ATXN1 AXIN1 AXIN2 B2M BCL9 BCL9L BCLAF1 BCOR BIRC6 BMPR1A BMPR2 CACNG3 CASP8 CCDC13 CCDC40 CD274 CD58 CDC27 CDH1 CDK12 CDKN1B CDKN2A CHD4 CSNK2A1 CTCF CTNND1 CUX1 DAPK1 DCAF4L1 DCHS1 DCPH1 DISP3 DNMT1 DPYD DUSP16 DYNC1H1 ELF3 ELMO1 ENAM EP300 EP400 EPCAM ERBB2 ERBB3 ERBIN ERCC3 ESR1 FAM171B FAN1 FBLN2 FBXW7 FETUB FGFR1 GDF5 GNAS GPC5 GREM1 HCN1 HGF IDH1 IDH2 IGF2 IWS1 KDM6A KIF1A KLF5 KLHL11 KLHL5 KMT2B KMT2C KMT2D LIMCH1 LMO7 MAML2 MAP2K1 MAP2K4 MAP2K7 MAP3K21 MAST2 MLH1 MLLT3 MSH2 MSH6 MTUS2 MUC4 MUTYH MXRA5 MYC MYH9 N4BP2L1 NCAPD3 NCF4 NFE2L3 NLGN4X NRG1 NSD2 NSD3 NTHL1 OSBPL6 PAX3 PAX5 PBRM1 PCBP1 PCDH10 PCDHA3 PCDHGA7 PCDHGA9 PCDHGB1 PDCD1LG2 PMS2 POLD1 POLE POU2AF3 PPP2R1A PRKCI RB1 RBM10 RECQL5 RGMB RGPD5 RGS12 RYR1 S1PR4 SCG5 SCN5A SIN3A SLC12A5 SMAD3 SMARCA4 SMG1 SOS1 SOX9 SPZ1 STK11 SYT3 TAF1L TAF3 TBX3 TCF7 TCF7L2 TCHH TET3 TEX14 TGFBR1 TGFBR2 TGIF1 TNRC6B TPR TRIP4 TSHZ2 TYRO3 URI1 USP9X UTP20 XPC XPO6 ZBTB7A ZFHX3 ZFP36L2 ZHX2 ZNF217 ZNF493 ZNF521 ZNF678 ZNF681 ZNF99 ZNRF3

Column: 41467_2020_17386_MOESM5_ESM.xlsx-Sheet1-Unnamed_1
Caption: and the study-specific proportion of participants who died from CRC ranged from 14.8 to **2**  Supplementary Data 2
Genes (202): ABCA8 ACVR1B ACVR2A AKT1 ALK AMER1 APC ARID1A ARID1B ARID2 ARID3A ASXL1 ATG2A ATM ATXN1 AXIN1 AXIN2 B2M BCL9 BCL9L BCLAF1 BCOR BIRC6 BMPR1A BMPR2 BRAF CACNG3 CASP8 CCDC13 CCDC40 CD274 CD58 CDC27 CDH1 CDK12 CDKN1B CDKN2A CHD4 CSNK2A1 CTCF CTNNB1 CTNND1 CUX1 DAPK1 DCAF4L1 DCC DCHS1 DCPH1 DISP3 DNMT1 DPYD DUSP16 DYNC1H1 ELF3 ELMO1 ENAM EP300 EP400 EPCAM ERBB2 ERBB3 ERBIN ERCC3 ESR1 FAM171B FAN1 FAT1 FBLN2 FBXW7 FETUB FGFR1 GDF5 GNAS GPC5 GREM1 HCN1 HGF IDH1 IDH2 IGF2 IWS1 KDM6A KIF1A KLF5 KLHL11 KLHL5 KMT2B KMT2C KMT2D KRAS LIMCH1 LMO7 LRRN3 MAML2 MAP2K1 MAP2K4 MAP2K7 MAP3K21 MAST2 MLH1 MLH3 MLLT3 MRC1 MSH2 MSH6 MTUS2 MUC4 MUTYH MXRA5 MYC MYH9 N4BP2L1 NCAPD3 NCF4 NFE2L3 NLGN4X NRAS NRG1 NSD2 NSD3 NTHL1 OSBPL6 PAX3 PAX5 PBRM1 PCBP1 PCDH10 PCDHA3 PCDHGA7 PCDHGA9 PCDHGB1 PDCD1LG2 PIK3CA PIK3R1 PMS2 POLD1 POLE POU2AF3 PPP2R1A PRKCI PTEN RB1 RBM10 RECQL5 RGMB RGPD5 RGS12 RNF43 RYR1 S1PR4 SALL4 SCG5 SCN5A SETD2 SIN3A SLC12A5 SMAD2 SMAD3 SMAD4 SMARCA4 SMG1 SOS1 SOX9 SPZ1 STK11 SYNE1 SYT3 TAF1L TAF3 TBX3 TCF7 TCF7L2 TCHH TET1 TET2 TET3 TEX14 TGFBR1 TGFBR2 TGIF1 TNRC6B TP53 TPR TRIP4 TSHZ2 TYRO3 URI1 USP9X UTP20 XPC XPO6 ZBTB7A ZFHX3 ZFP36L2 ZHX2 ZNF217 ZNF493 ZNF521 ZNF678 ZNF681 ZNF99 ZNRF3
